Paper: PMC8285104
Gene lists read by software from the paper's tables and supplementary files (Rummagene). Names were converted to human gene symbols, whatever the organism studied; row order is not kept.

Column: elife-66687-supp5.xlsx-Sheet1-92_common_elements_in_KY-Baso_and_23229-Baso
Caption: 7D, approximately half were shared between HBE infected with MD/09/23229 or KY/14/18953 (92 total, **Supplementary file 5**)  Transcripts shared between basolateral infection of HBE with MD/09/23229 and KY/14/18953
Genes (91): SFTPD, SMOC1, CTRL, RNASE7, CNTNAP3C, ISG15, XDH, RASSF10, CALCA, ADAM12, CYP2D7, LIN37, IFNL2, TUBB8B, IRF7, PF4V1, ITGB7, ATG9B, CDC20B, IFITM1, MTCP1, HERC5, BEX1, TESC, MMP17, CPNE4, IFIT3, IGFL1, SYCE3, LRRC74B, RASA3, APOBEC3A, NPFF, GBP5, SDSL, CYP26B1, SLC31A2, IFIT2, SH2D1B, PRSS3, RHCG, TMEM191B, OASL, SBSN, UTP14C, NOTCH2NLB, RSAD2, IL23A, HELZ2, IL2RG, AGT, IL36G, BHLHA15, SPRR2D, FBXL22, IL32, BRICD5, CSF3, H2AC20, CSNK2A3, IFI27, OSR2, PLAC9, MUSTN1, LAPTM5, MX2, CDA, IFIT1, CALHM2, SOCS1, ABHD16B, TRIM31, CHI3L1, TFF1, LHFPL7, IFNL1, SP6, CST1, MYL11, HTR3A, CXCL9, GPR15LG, SNURF, ARHGAP40, OAS2, CMPK2, OR2A7, H4C11, H2AC8, CDC42EP2, CCDC13

Column: elife-66687-supp4.xlsx-Sheet1-KY-Baso
Caption: the basolateral surface induced similar numbers of transcripts, with MD/09/23229 inducing 178 (Figure 7B, **Supplementary file 4**)  Transcripts induced by apical or basolateral infection in HBE with MD/09/23229 (orange) and KY/14/18953 (blue)
Genes (188): RSAD2, SCGB2B2, CRYGS, IL2RG, CMPK2, NPAS1, POU2AF2, H2AC8, IFI27, SP6, GJA9, MAMDC4, CCDC13, ITGB7, TMEM89, CPNE4, CLDN34, H3C4, ADAM12, SYCE3, ETV2, CYP2D6, FBXL22, FAM229A, RCN3, IFIT3, CSNK2A3, CBS, HTR3A, APOBEC3A, CYP2D7, AQP1, PRSS53, IGFLR1, LAPTM5, MMP9, UNC13D, CALCA, IZUMO4, LIN37, PF4V1, NUTM2E, NOTCH2NLB, BHLHA15, NOXO1, XDH, GLTPD2, IFNL1, DERL3, PCSK9, SMOC1, MMP17, CAPNS2, SBSN, ABHD16B, GPR15LG, RPUSD2, STAC3, PRPH, PPIAL4D, CXCL9, GSTT2, SLC10A1, ADCY7, TEX53, IGFL1, CD3D, IL36R, SPATA12, HELZ2, PDXP, TAGLN3, RAB3A, NOXRED1, PNPLA3, H2AC19, AGT, LIME1, SFTPD, H4C11, H2AC20, TMEM86B, GOLGA8Q, NPFF, CRIP3, IFNL2, BEX5, MYL11, OAS2, CYP26B1, TUBB8B, HSFX2, PRSS3, REN, FAM25G, CSF3, IFITM1, RHCG, PIGY, BRICD5, RNASE7, SH2D1B, COX6B2, FOXA3, RBP5, TBXAS1, ATG9B, HERC5, RNF225, MX2, MMP24, KLK9, PRR4, SLC26A1, SELPLG, IFIT2, PTPRCAP, ACAP1, HES6, OMP, IL32, CHI3L1, OASL, NPIPA3, CALB2, CTRL, KISS1, TFF1, CALHM2, LYG1, CD79A, CATSPERG, CST1, PHKG1, PHGDH, ALG1L2, SNURF, SPRR2D, SLC31A2, RASA4B, IL36G, CDC20B, ADAT3, CATSPER3, CD52, ZNF296, SLC39A4, OSR2, MTCP1, SPACA4, ISG15, FABP6, LHFPL7, TREM1, OR2A7, GBP5, PLAC9, SDSL, RASSF10, CDA, ALKAL1, TRIM31, IL23A, CPLX1, SOCS1, CLDN24, BEX1, TMEM74B, SNORC, TESC, CYP27B1, TMEM191B, ZNF837, UTP14C, HIC1, CDC42EP2, CNTNAP3C, ARHGAP40, IRF7, TEX54, RASA3, MSMP, MUSTN1, LRRC74B, IFIT1, SPDYE1, TLE6, RHBDL1

Column: elife-66687-supp4.xlsx-Sheet1-23229_Baso
Genes (176): MMP17, ULBP1, NOTCH2NLB, HLA-DQA2, SDSL, SP6, LIN37, PTTG2, MEIG1, XDH, SFTPD, SOCS1, DDX60, FABP4, GPR15LG, TYMP, BHLHA15, CST2, SPINK8, CD83, IL23A, IRF7, CDC42EP2, BEX1, MAL, IFI44L, H2AC8, NOTCH2NLR, GBP4, KRT39, AGT, GBP5, FAM220A, RHCG, TNIP3, RBP7, SPRR2F, IDO1, CPNE4, LAMP3, H4C11, LRRC74B, TNFAIP6, IFIT1, CNTNAP3C, GSTA5, CXCL5, PTPRR, BRICD5, UTP14C, RASGRP3, BATF2, ARL14, CLDN23, SAA1, HERC6, H2BC8, OAS3, STRIP2, CCL5, FGF2, HELZ2, TRIM31, MX1, CXCL10, IFI35, RAET1L, RASA3, CST1, TFF1, VNN2, LHFPL7, H2AC20, OASL, APOBEC3A, EPSTI1, CCDC13, DDX60L, SLC26A4, CDC20B, IFNB1, FRMD3, BST2, SYCE3, SH2D1B, RSAD2, MUSTN1, OAS1, RASSF10, CCN3, ARHGAP40, CSF3, SPRR2D, SAPCD1, IGFL1, RTP4, HAS2, OR2A7, ADAM12, DUOXA2, TESC, BATF3, IFIT3, VNN1, CMPK2, SMOC1, TMEM191B, HLA-DOB, TNFSF13B, ITGB7, ATG9B, GBP1, CALHM2, CSNK2A3, HTR3A, CHGB, PLAC9, CXCL11, IFNL1, ZFP2, ZBP1, CLDN10, XAF1, RIGI, CDA, PF4V1, IL2RG, INSL4, IFI6, NPFF, CXCL9, CTRL, PRSS3, USP18, LAPTM5, IL36G, IFI27, IFNL3, SLC6A20, MYL11, SPRR3, IFIT2, IL7R, CHI3L1, SNURF, IFI44, IFITM1, IFNL2, HERC5, KBTBD8, CYP26B1, SBSN, ANKRD53, SAMD9L, OR52N4, TMEM106A, IL32, SPRR2E, TUBB8B, CALCA, RNASE7, MTCP1, ISG20, FBXL22, SLC31A2, OAS2, MX2, IL17C, BCL2A1, OSR2, ISG15, CYP2D7, SAA2, ABHD16B, SLC25A18, DUOX2

Column: elife-66687-supp4.xlsx-Sheet1-23229-Ap
Genes (37): BST2, IFI27, OASL, IFNL2, HBA1, UFSP1, CXCL10, C11orf91, IFIT3, OR52N4, FAM25A, H2AL3, IFI6, MX2, S100A5, CIMIP2C, AGT, TNFSF13B, C16orf46, RSAD2, IFIT1, SPATA1, CXCL11, HERC5, OAS2, NOTCH2NLB, UTP14C, CXCL9, ISG15, CEMP1, TM6SF1, NANOS3, FBXO39, IFITM1, NAPSA, H2AC19, IFI44L

Column: elife-66687-supp4.xlsx-Sheet1-KY-ap
Genes (29): CCDC13, CIMIP2C, IFI27, ICAM5, SPATA1, M1AP, AGT, H2AC20, CXCL10, IFIT1, MX2, LYZL4, IFI44L, IFI6, GJA9, FAM229A, ALG1L2, UFSP1, OR2A4, APOC1, H4C12, IFITM1, CNTNAP3C, NOTCH2NLB, RAMACL, OR52N4, CXCL11, UTP14C, IFIT3

Column: elife-66687-supp6.xlsx-study_vs_control-Name
Caption: conditions, despite enteroids inducing a greater total number of transcripts (332 total) (Figure 7E, **Supplementary file 6**)  Transcripts induced by infection of human enteroids with KY/14/18953
Genes (316): ARSL, GPRIN3, SLC5A1, SYNPR, TM4SF5, SLC15A1, NR5A2, GRB14, NKD2, UGT1A10, MOXD1, HNF1B, CELF4, SMOC2, ASB9, ROR2, EPB41L3, CUZD1, REG4, PKDCC, HNF4A, LYZ, H2BC6, TMT1B, PRAP1, CNNM1, SLC19A3, NPC1L1, TMEM238L, TRPM5, LRRTM1, DIRAS3, M1AP, CRABP1, ASPHD1, TLN2, PDZK1, HOXA3, UNC93A, PHGR1, LGALS2, TMSB15A, CDX2, NEB, CLDND2, TINAG, MNX1, QPRT, MGAM2, NTRK2, GLDC, EPS8L3, NELL1, TFF1, IHH, DPYSL2, CXCL11, SERPINA4, GATM, SPRY4, SP5, CLRN3, MUC3A, GJB1, AKR7A3, PGC, FYN, LTB, TESC, EFNA2, TMPRSS5, COLGALT2, SPNS2, HNF1A, IGF2BP3, ICOSLG, UFSP1, IGF2BP1, AGMAT, TMEM163, NOSTRIN, SAMD5, FGF19, CALB2, SEMA4G, COL4A1, OLFM4, ABCB1, LRRC19, CPNE7, LONRF2, SCG5, RGL3, ANXA10, MSI1, BNIP5, TRPV3, CGREF1, NTSR1, HKDC1, CHURC1-FNTB, CXCL5, CYTIP, FFAR4, PTGES3L-AARSD1, PIF1, MUC17, CR2, ONECUT2, COCH, FGF20, LAIR2, CLDN6, PRSS1, PLA2G7, CDHR5, SLC39A5, TRIM31, TRHDE, TTR, CCDC198, SERP2, ST6GALNAC3, MUC6, GUCY2C, HS3ST5, AGMO, GSDMA, ANKS4B, SYT13, TM4SF20, SLC43A1, CYP2C19, APOC1, HOXC4, ARL14, DKK4, TRIM15, LGALS4, FMOD, SGK2, F5, FGF18, SPINK4, URGCP-MRPS24, B3GALT5, TFF2, OR2I1, CDCA7, ALDOB, PRLR, LRRN4, BAIAP2L2, FILIP1L, XK, MMP1, PALD1, CCK, DDC, L1CAM, TNFSF15, FGFR4, KRT20, SOX9, GATA4, ENPP1, GABRA2, PDE3B, PRKCG, GAD1, GREB1L, SORBS1, CPVL, NR1I2, SLCO2B1, SPINK1, GATA5, HMGCS2, CLDN2, ALOX12B, TRIM54, C3orf70, SSTR1, SMIM24, MYO7B, AMBP, CIMIP2C, NEFL, IGFBP1, F8A3, MUC13, MSX2, CLDN18, VSIG1, PF4, NEFM, NMUR2, COL4A2, CCR6, AADAC, SULT1C2, PLA2G2A, CXCR4, MMP12, C2orf72, DRD1, GAL3ST1, HEPH, EPHA10, DMBT1, MYOM3, TM4SF4, PMP22, TNFSF13B, TRABD2A, MYRFL, TRIM10, ADGRG7, EPB41L2, TUBB8B, TMEM74B, H2AC11, SH2D2A, ANKRD1, ANXA6, IRF8, HOXA5, CADPS, CA9, USH1C, SERPINA1, APOBEC1, PRSS2, CDH17, UGT1A1, GAL, FOXA3, NR0B2, HPDL, CCRL2, ADRA2A, SHH, UNC5A, VIL1, SPDYE5, CEMIP, GSTM1, ONECUT3, HAAO, PTPRR, WIPF3, LSAMP, H3C10, ACVR1C, BCAT1, RUMY4, KALRN, SYT11, FABP1, NALF1, THBS2, ASB4, HOXC6, TFF3, FUT9, PITX2, TSPAN8, KLK7, MUCL3, MAGED4B, DNAJC22, CTSE, S100A5, HABP2, SLC35F3, SLC38A11, SLC16A10, IL32, UBD, GPR35, RBP4, LGR5, ADAMTS14, BAAT, TRIL, SUSD3, KCNE3, PPP1R1B, MYO1A, RAMP1, CYP3A5, HTR1D, ZFP57, KRTAP2-3, HTR1B, ANXA13, GSTM2, CRACD, CREB5, ZNF883, FOXA2, ALDH1A2, PDX1, ANKRD40CL, TVP23C-CDRT4, WSCD1, KIF12, TRIM61, CD70, KLK6, RFLNA, ADGRG5, ADRA2C, TNFRSF1B, TBXAS1, TERT
